Paper: PMC3472983
Gene lists read by software from the paper's tables and supplementary files (Rummagene). Names were converted to human gene symbols, whatever the organism studied; row order is not kept.

Column: pone.0047409.s003.xlsx-Sup_Table_2-Supplementary_Table_1
Caption: submitted to eliminate the detection from contaminated genomic DNA (Table 4, Table 5 and **Table S1**)  Full list of 1405 candidates identified as being regulated by the BART miRNAs by virtue of their being enriched in RISCs following immunoprecipitation by anti-Ago2. (XLSX)  Click here for additional data file
Genes (93): NTNG2 ATP6V0C UBA52 IFI6 RPP21 CLIC3 UQCRH GNG13 PSMA6 TMEM160 RPS18 LENG1 TUBA4A AGA BANF1 ATP5PD UBE2D2 ANKRD30BL CTSD CCDC85B RPS5 H4C12 RPS16 PIERCE1 IFI27L2 APOM CEBPA H2BC17 HLA-DRB5 ZFHX3 RPS9 PRDM12 ATP6V1F TAF10 SND1 IDH2 RPL8 GSTZ1 CYC1 FAU NRSN2 TSPYL2 H2BC21 FKBP1A POLR2J2 H4C2 FUNDC2 GTF2F1 PABPC4 EIF3K EEF1A2 COX7C NCF1 KISS1R ALDOA REEP6 NEDD8-MDP1 RPS10 RPL38 RPL13A SLC7A6OS TJP3 ATP5ME POLR2J3 CLPP NUDT17 H2BC11 BRSK2 C19orf38 TUBA1B H2BC5 CD68 IFITM3 CD63 RPL32 PDIA4 NDUFC2 MIF SF3A1 VKORC1 YBX1 IPO7 TPT1 H2BC13 ATP1A3 CMC4 TAPT1 H4C11 RPL28 RPL27 FRA10AC1 N4BP2L1 PTMS

Column: pone.0047409.s003.xlsx-Sup_Table_2-Unnamed_4
Genes (104): H2AC17 ENO1 NOP53 GNG8 CFDP1 GAB2 ICAM3 H3C13 ZNF787 ZNF653 PCP2 RPL11 CAMLG NDUFB11 RPL41 CARD16 COTL1 DHCR7 RUVBL2 RPL7 TOP1MT H4C16 TOMM22 RPL13 CSRP2 S100A1 MRPL53 RPS3 HMGA1 PPP1R1C TTLL1 CIB2 MYL2 RPL36AL RASL10B MEF2B RBM42 RPL6 MAFA GLRX5 TIMM50 IMMP2L H2AC4 UBA7 ATP8B3 DCTPP1 TASL AIF1 FABP6 BOLA3 MSN CYTH2 CD27 CTU1 HSD17B10 EIF3D SLC25A5 TSSK3 PEPD ALKBH7 GATB NSA2 SRSF9 GAPDH EDF1 RRAS RPS6 LY96 AIFM1 H2AC6 SRD5A3 BORCS6 SNX7 CDNF RACK1 TBCA GPI RPL12 ERGIC3 PDLIM1 PARP3 NICOL1 CHD3 VPREB1 IFI35 COA3 ATIC ECSIT MZT2A TBL2 IFITM2 CCDC124 JSRP1 TRMT112 H2AC20 ATP6AP1 NDUFB8 PNOC NANS EIF3G FBL VPS72 HLA-A PTMA

Column: pone.0047409.s003.xlsx-Sup_Table_2-Unnamed_8
Genes (105): PRKCSH ORMDL2 H2AC21 SUMO2 DVL2 TMEM81 ALOX5AP UQCRQ DRAP1 CRELD2 RNF181 ATP5MC2 RPL19 RPS23 FARSA KDELR2 SPAG4 UBE2S LDHB PLCD1 LAMTOR2 DLGAP4 RNASEK H1-4 GKAP1 TGFB1 IFI30 NUDT7 BASP1 PCGF1 SH3YL1 RAN CTCF PLTP UBE3D FBXO16 H2BC12 RSPH3 SAMM50 SMIM24 MALSU1 CD79A NUDT4 KDELR1 NR2F1 HYI USE1 STX5 NUDT18 IL40 EGFL8 RAB5IF UBALD2 SPCS2 FLNB ARRB2 PLEC HFE THEMIS2 CFAP298 ZCCHC7 TMEM91 SLC35D4 RPS4X CFAP20 ETFB TLE2 VGF ZNF341 RAC2 ACLY DMAC1 COX6C IL2RG NANOS1 EPS8L1 ZNF593 MUCL3 RPL10 RPL39 PPP3CC SERF2 ZC3H18 RPS28 TESMIN USF2 METTL26 ABRAXAS2 LDHA LMAN2 CYBA THG1L RAD23A EIF3L CALM3 DECR1 RPL23A CAMP ALKBH6 FXYD5 TRAPPC6A NDUFAF2 EIF2B3 EIF3A ZNF428

Column: pone.0047409.s003.xlsx-Sup_Table_2-Unnamed_12
Genes (105): CEACAM21 EIF2B2 GSTP1 CYP2D7 HLA-DPA1 RRP9 SRP68 HDAC11 DPCD EIF3H SOD1 LTB CNNM2 STXBP6 LYAR ELMO1 SNRPD2 PEX16 YWHAE MICOS13 PLOD3 CHMP2A MAN2B1 VPS4A COA6 ANP32B MZT2B RPL23 NSDHL RILPL2 SAFB ELP3 CD33 H3C10 RPS20 DHRS4 EEF2 GUSB RTN4RL2 JUP COPG1 DRG1 SURF2 PGM1 DTNBP1 SLC25A1 ATP6V0E2 MPC2 HLA-C H3C2 SLCO4C1 GFI1B SMARCB1 MAP7D1 SAP18 CST3 ILDR1 ADI1 LSR PFN1 GGT5 HOMER3 DYNLRB1 WAS H4C4 H1-2 TNFRSF4 SRRT H2AC12 TALDO1 CHCHD6 TMEM86B ALDH2 PACSIN3 NOL7 MRPL37 CYP51A1 MOSPD3 H1-5 LGALS9 FSTL3 TAF15 PCBP2 IK SYF2 PGRMC1 AP4M1 TKT UFC1 HSDL2 CUEDC2 PRDX1 HLA-DRB1 TBCB NIPSNAP1 EEF1A1 H3C4 SH3BGRL3 H2AC11 NME2 PRPF31 DDX27 HDGFL2 SLC35B1 EMP3

Column: pone.0047409.s003.xlsx-Sup_Table_2-Unnamed_16
Genes (108): TPI1 ST13 HLA-B NXPH4 UTP11 RPLP2 PGD MCUR1 PPP1R13L RPL3 HVCN1 CCDC110 TMEM97 SYCE1L SH3KBP1 UBE2R2 AMFR SMPDL3B SEC11C TBC1D26 NOPCHAP1 AATF CTNND2 NDUFS6 DDRGK1 FLOT1 NT5C3B ATP5F1C FDPS HNRNPC CHCHD3 UBE2M ZNF865 NQO2 MAP2K5 KIF16B RABEPK DPP3 WBP2 TMEM120A CACNB3 PSMB3 PPP1R7 FSD1 DHRS2 ATP5MK RGS9 SAT2 SMARCA4 H2BC14 CDC26 AHCY CAPZB GNAS LACTB NUCB1 GHITM CFL1 CDC34 UQCRB TNNI2 EEF1G LAPTM5 NOA1 SPTBN1 HADHA TMA7 HSF1 HNRNPA1 TUFM DPF2 HNRNPL RPS24 KARS1 JAKMIP2 CD320 TMEM147 TULP3 MIF4GD ECH1 SEPTIN9 TRIM44 NONO MPV17 PSMF1 POLD2 NDUFB7 PSMA7 FAM219A CANX RNF187 EIF4B HINT2 NCOA4 CCNK EPS15L1 SEC61G FSAF1 FAM131C STXBP2 LENG9 RIN3 NINJ2 CCT7 LST1 EEF1D TMEM14B RPL26

Column: pone.0047409.s003.xlsx-Sup_Table_2-Unnamed_20
Genes (107): SKAP1 IFT43 ECE1 C19orf53 SDHA SKOR1 NMNAT3 DCTN1 SNRNP70 MLF2 MRPL45 OSTF1 PTRH1 ATP5MG MRPS34 CHIC2 SRMS MPI CDC27 S100A4 CUTA GALT COXFA4L2 MMP14 PTRH2 RALY MYO1G GSTO1 IFT46 RPS3A TLE6 IGBP1 PGK1 PRMT1 NUCLEOLIN POLR2A HDGF OAZ2 NHERF1 TAF3 SKA2 FITM2 LSP1 MGST3 CD37 FIP1L1 DLL3 HSD17B1 RABAC1 SAMD13 GRK4 HIP1 MIX23 LTA FKBP8 ITGAM RPS27A ADCK2 U2AF1 RMI2 NELFA AAMDC RNASEH2A SLC15A3 PSMC4 TM7SF2 RBM8A GYPC VAMP8 WIPF1 FBXO2 VTI1B VMA12 ACYP2 NELFE DCAF7 SAT1 PRPF6 MACROD1 GLRX2 PSMB7 DGCR6 NME1 IQCC SLC36A4 CWC27 ADPRM NUDT14 GADD45GIP1 SPATC1L BACC1 ACOT7 GFRA3 NR4A1 CCDC9 MYH9 CTXN1 CYFIP2 INCENP H3C12 NDUFB9 TFPT ACTMAP CALR GTF3C6 SPACA9 SCAMP3

Column: pone.0047409.s003.xlsx-Sup_Table_2-Unnamed_24
Genes (105): TIMM13 TAGLN2 EIF3M MCUB ST7 STARD10 PPP1R14B H2BC18 CBX1 GRHPR GINS2 HNRNPUL2 LMO7 C11orf58 TUBB3 UXT AARSD1 CLASRP TIMM44 BCKDHA RTN3 ACBD3 HK2 PPP1R18 STYXL1 AIMP2 SUPT4H1 NTMT1 CKS1B NDUFA3 C22orf23 TMEM205 MARK4 ADA GNB1 HRAS XKR6 DDAH2 LYPD6B FIBP CUL7 MYL6B CNOT3 RPS14 RNF115 PKN1 PDCL3 LIMS2 LAMP1 BOP1 CD151 SCAPER KHK GTF3C2 PHF7 STN1 RBM17 SRSF4 DYNLL1 P4HA2 POLR2J ASAP3 HNRNPUL1 USP18 RPL5 SHISAL2A HSD17B8 EMG1 COPS6 WIPI1 ZNF215 HTRA2 ATN1 DDX23 AIP CD74 PLPPR2 LIN37 BTF3 COA8 PGBDF NDUFS7 MORN2 YBX3 INPP1 ZNF713 PQBP1 BCKDK ZMAT2 ZNF768 TRAPPC5 TMX2 LIG3 EIF5A NPM1 DAXX H2BC15 P4HA1 HDAC5 PIN4 SRCIN1 NUDT8 AVPI1 HK1 ODF2

Column: pone.0047409.s003.xlsx-Sup_Table_2-Unnamed_28
Genes (105): STX8 VCP NDUFA6 PPM1G COX4I1 NDUFS5 NUDC HR ATP5F1D HLA-DMB ZFP69 DHRS11 FOXD3 FAF1 MAP2K2 PLD4 SKIC8 JOSD2 COPS9 APOBEC3C USP39 SHMT2 PUF60 MRPS15 HCFC1R1 PIGT HLA-DQB1 YLPM1 NRGN HSD17B14 ALG1L2 SUPT5H SRRM1 LY86 MKRN1 CHTOP WDR83 EEFSEC CIB1 RTCB TSR3 POLR2E SMTN CAMSAP3 INHBE NBPF1 DTD1 RPA1 CDKN2A BAIAP2L1 TMBIM1 RSL1D1 RASGRF1 MSMP LRP1 RASA3 GADD45A HNRNPD PSMA1 PIH1D1 LRFN4 ASS1 SYNPO RPF1 ZNF34 FDX1 LAP3 UFD1 LCP2 ENY2 GPS2 ALDH1B1 ARHGDIA NDUFA13 OR7D2 CYB5B LRRC59 TRIR CIRBP PROX2 REEP2 RPS19 APLP2 NAF1 LETM2 PSMC5 DLG3 TMEM132A TUBB SEC24D MICOS10 OST4 FLNA THTPA DNAJC1 IL2RB FADS2 COX8A HLA-DQA1 NEDD8 GJA3 SRA1 IFT140 WASF2 PRICKLE3

Column: pone.0047409.s003.xlsx-Sup_Table_2-Unnamed_32
Genes (108): MRPL27 ATF6 PCGF2 RNF20 APBB1IP SIDT1 CINP SF3B2 LTC4S ALDH18A1 PRKACA HMGN2 SAP130 OLA1 ARHGAP9 SREK1 SMG9 CAMK1 SIL1 UBE2J2 SAP25 HLA-DRA AKAP8L WDR74 MRPL21 SPI1 PITPNC1 TRIM21 UBE2I COX6B1 NCOR2 CCNI EVL REXO4 AGBL5 RPL39L MMP9 UBE2L6 CEP63 FUS CSNK2B RING1 TFAP4 SAP30BP ZNF837 SIGIRR CDK11A SNW1 ABI3 KYAT3 SART1 UQCRFS1 ENTREP3 PKM HLA-E MRPS28 C1QBP MAPKAP1 RABIF GSTA4 SLCO3A1 GYS1 FHL3 NPM3 RENBP ATF3 CCT3 TAPBPL MED31 ECE2 EXOSC9 PCCB SAP30 NUDT5 SMIM20 USP11 FCER2 HSPBP1 RDM1 MYBL2 GTF2E2 ZDHHC14 ZRSR2 RPL4 ZNF267 ZNF579 TPGS1 SPACDR RPS15 MDH2 CIMIP5 BTBD2 PCBP1 ZNF582 FUCA1 FAM114A2 CCDC86 ACTB FIG4 PGAM2 DDX54 OS9 IFT52 OXA1L POLR1E MRPL47 TRIM28 AGPAT1

Column: pone.0047409.s003.xlsx-Sup_Table_2-Unnamed_36
Genes (103): H2AC16 TMEM39B ROMO1 LTBP3 NBR1 H4C8 DERA RPS15A LSM2 BRD4 EWSR1 ACO1 RPL7A PLK1 UCHL1 POLR2L PRCC IFT27 ESPN PRPS2 COX5A BCCIP CDIPT TPX2 PEX14 TSEN34 EPRS1 UBALD1 GIPC1 DNAJC21 TRAPPC3 HSD11B1L TLR9 CYTIP NDUFA1 NUP62 MAP1S RCSD1 IMP4 AQP3 CCL5 RSRC1 EEF1AKMT1 CD86 HACL1 CRTAP STRADA SELENON CIAO2B PTPRS HNRNPAB GTSF1 ATRAID PARK7 SNU13 ALYREF DYNC1I2 RAB37 HAX1 CDH24 RELA EMC3 ERI3 MYL5 ACOX3 OAZ1 TNNT1 GTF3A SSR2 PSMD3 COX7A2 HNRNPH1 SRCAP UBFD1 SCAMP5 LIAT1 DPY30 PAIP2 MLLT3 THOC5 CIDEB GYG1 ALDOC APEX1 NOP14 SMIM29 RGS18 MAST1 UBE2L3 NDUFB1 NOS3 PRKRA SCP2 TCF7L2 HARBI1 GTF3C5 CRIP1 PES1 BSG SLC3A2 SPECC1 TESC PDCD5

Column: pone.0047409.s003.xlsx-Sup_Table_2-Unnamed_40
Genes (106): ANXA7 DNAJC18 RSU1 P4HTM UQCC3 TCTN2 GPATCH1 CARM1 NDUFB4 WDR13 ESS2 TSPO RAB1A GPANK1 DTX4 MRPS33 SNAPC5 APMAP BANP SF3A2 NHP2 HNRNPH3 PET117 SCAF1 NFKB2 SRBD1 COA4 H1-10 TBCD TP53BP2 HUWE1 RPS2 PABPN1 ADAP1 PKIG C1QTNF12 F12 ACTN4 EIF3F EPHB6 PHC1 NCF4 GSK3A ULK4 PPIB CD55 ITGB2 ZC3H13 SLC25A43 KCTD21 NOP2 SLX9 P4HB DNAAF3 PHB2 NUDT3 COPZ1 HPCAL1 APLF GRINA DALRD3 MEX3D UBA1 MGMT HNRNPU CBFB POMP RPS8 RHOG UPB1 KAT5 STT3A PLD3 SCAND1 CLTB MED16 GMEB1 LSM3 GPX1 NUP214 GRWD1 EEF1B2 MPND SSB CCDC34 FOXI1 ZNHIT1 CPSF3 FOXP4 DMAP1 NRN1 ALDH3B1 BBLN TARS1 SUPT6H UBXN6 SFPQ RPS21 GBA1 PSMC1 RUSC1 RILPL1 ASH2L DERL3 NDUFS3 GSAP

Column: pone.0047409.s003.xlsx-Sup_Table_2-Unnamed_44
Genes (109): ROM1 HSP90AB1 GPS1 CUL3 FDFT1 NEU1 PRMT2 BRK1 H2AC13 FRAT2 CAPN5 ENKD1 TNFRSF18 NOC2L PSMD4 LOXL2 STIP1 ARHGEF39 ATP6V0E1 RNF126 CFAP126 RABGGTA YY1 RAD54B MAPK10 ZNF384 PSMA2 CD79B SCNM1 KIAA1549 AAAS RPL27A PTTG1 DNASE2 METTL13 SLC34A3 POLA2 EXOSC3 ZNF175 PLEKHB1 LHPP TMSB10 SNTA1 ATF5 HDAC1 QPRT TP53INP2 SMARCE1 ELP4 RALB RIDA LIG1 PGLS HOOK2 NDUFS4 RPL10A L3MBTL2 DOK1 LMAN2L PPIG ENOPH1 ACTG1 TSR2 MARCKSL1 GOT2 IDH3B ZBTB32 CHST11 DLGAP5 FBXW8 IER5L SETD3 TUBA1A ACIN1 IFT122 COPE ILF3 ACADVL CCT8 HMGN5 ADRM1 SNAPIN BORCS8-MEF2B LRRC41 AP2M1 RAB15 TCOF1 DOCK2 DRC10 GLUL BCAS2 ACOT13 NDUFB6 SMAP1 ECHS1 GTF2A2 DECR2 DHODH KCNK12 ARL3 PIK3R2 PIGU PDLIM5 PTPN18 MRPL1 PITRM1 CLIC1 EMC7 CNN3

Column: pone.0047409.s003.xlsx-Sup_Table_2-Unnamed_48
Genes (81): FERMT3 SH3BP1 CDK7 SLC25A14 LPAR5 AFG3L2 HSPB1 MAP2K1 CCT4 MLH1 TPP1 POU6F1 MBLAC1 KLHDC4 TACO1 ADD2 SHISA5 SLC25A3 PA2G4 EBAG9 AMZ2 MDC1 COX20 ASAH1 SSRP1 PGP CTSH ESR2 ZSCAN21 ZYX GNL1 MAPRE1 PCYOX1L SFXN3 ZNF358 CDC25B HNRNPA2B1 ZFR GMDS COPRS ALKBH4 YJEFN3 CXXC1 ABHD15 SH2D2A CPXM1 IQCE ACAD10 LMAN1 TXNL4A TOMM7 CIZ1 ADPRHL1 ZBTB45 SARS2 RAB11FIP1 HSD17B12 SORD NPRL3 SCAF4 ALKBH5 CHPF ERCC5 NOSIP NDUFV1 GPX7 ARL6IP1 SYT12 MYBPC2 GOLIM4 DMRT2 SPDYE3 DYNLT2 TIMM10 UHRF1 MAG WWOX MRPL41 SAE1 SSBP3 FOXD2

Column: pone.0047409.s005.xlsx-Sup_Table_4-Supplementary_Table_3
Caption: and 3′TAMRA. The sequences of primers and probes are listed for each mRNA assayed (**Table S3**)  Sequences of RT-PCR primers and probes used to measure expression levels of candidate genes obtained via 2D DIGE and RISC IPs. (XLSX)  Click here for additional data file
Genes (5): IPO7 CNBP HPRT1 SRSF1 NAP1L1
